Gene lists read by software from the paper's tables and supplementary files (Rummagene). Names were converted to human gene symbols, whatever the organism studied; row order is not kept.

Genes (5): EPG5, HUWE1, KIF15, SHANK3, SYNJ1
Column: v1.xml-TABLE_2-Included_OMIM_genes

Paper: PMC13576637
